Gene lists read by software from the paper's tables and supplementary files (Rummagene). Names were converted to human gene symbols, whatever the organism studied; row order is not kept.

Genes (25): ALCAM, LGALS3BP, CP, PRG2, IGLL5, B2M, CD163, HABP2, PIGR, VWF, LRG1, FETUB, CFP, APOC1, APOA1, CHGA, VCAM1, SOD2, HEG1, SERPINA7, SHBG, LCP1, IGFBP4, PRDX2, CETP
Column: jtd-15-03-1460.nxml--Proteins
Caption: were screened in the NS samples, 23 of which were upregulated and 2 downregulated (**Table 2**)  The DEPs between the NS and HC groupPRDX2SHBGCD163PRG2IGFBP4CHGAB2MVCAM1VWFIGLL5LCP1FETUBHEG1SOD2PIGRHABP2LRG1SERPINA7CPALCAMCETPLGALS3BPCFPAPOA1APOC1

Paper: PMC10089843
